Paper: PMC9290055
Gene lists read by software from the paper's tables and supplementary files (Rummagene). Names were converted to human gene symbols, whatever the organism studied; row order is not kept.

Column: MEN-22-740-s002.xlsx-male_liver-gene
Caption: liver and skeletal muscle than in the kidney and cerebrum (Figure 3c and Appendix **S2**)  Appendix S2  Click here for additional data file
Genes (389): MATN1, SFRP1, ITPRIP, PIANP, CMTM7, USP43, AXL, LPAR5, FFAR4, AAMP, PHEX, IGLL5, LMNTD1, TENM3, C17orf113, GDPGP1, STX1A, CDH23, UBP1, POC1B, DEF6, CCN3, ARFGAP2, NOD1, DUSP8, PTPN5, TMEM51, CCDC183, ORAI3, ADRA1D, GABARAPL2, COG3, CXCR6, ZSWIM4, RNF223, FGF9, AQP4, RNF157, STBD1, YPEL3, TRPV2, PRKACB, CAVIN3, GPRC5D, ADGRA1, OPHN1, PRRC1, TBC1D2B, ISG15, FAM171A2, KCNF1, MAPK11, SCMH1, SLC5A9, GBA3, MAPK10, SLC2A13, ADAM15, CHIT1, SCHIP1, TEX13A, BPIFA1, SLC35E4, MGAT3, FOXP3, TMOD2, OR13C8, PI4K2B, KIF3B, PAQR9, OR56B1, USP16, OR4A15, EXOG, TBCC, PRPH2, ITPR3, C1QTNF12, OR6N2, PRXL2C, PLA2G15, SUN1, GRIA4, ARVCF, HPS6, NKIRAS2, NPS, ARL14EPL, MAD2L2, CRYBB3, RAB34, MESD, CMPK2, HTATIP2, CILP2, ASNS, HGSNAT, ACRBP, TSN, TMEM100, CCDC69, NKX3-1, SOWAHC, CFAP141, SLC25A42, C4orf46, MORC2, FUT9, PHYHIPL, SMIM3, FAM149A, ADGRG6, THAP5, IP6K1, FRMD4B, RND3, BICD2, CHRD, METTL21C, RAVER1, RNF152, TPH1, TNK2, C1orf141, MRPL33, PLCB1, GNA14, TMEM255A, ZDBF2, ZBTB39, RAMP3, DAPK1, FHIT, ASPHD1, NTNG1, UBE2W, FADS1, CMTM3, EFCC1, FGF11, CHTF8, LRRC3B, AZIN2, PSTPIP1, MREG, SLAIN1, MPP2, LRRC27, PGLYRP1, DHX57, TP53I3, PSAT1, TFF2, PRNP, PELI2, PLEKHA6, PIP4P1, DRC12, RHOF, ZBTB32, PNCK, SLC2A10, ARRDC4, MEGF9, NAP1L3, EIF2AK3, OCIAD2, CATSPERH, PDGFRA, PHYHIP, EMD, NACC1, FSCN1, M1AP, PLAAT3, IHO1, MFGE8, TBKBP1, RAB3A, C1QL3, ZMAT3, NOL7, SUCO, FAM110C, DPPA2, CLEC2L, ORM1, CD248, ICAM5, TRIM46, PSMG3, GHR, DEXI, TMEM271, RTN1, FBXO21, HOXC10, PSMA4, DOCK7, PLSCR3, PITPNM2, EBAG9, LINGO4, HERC5, OR2T2, NFATC4, INAFM2, LRFN1, ATF3, CFAP119, ASB12, B3GALT6, NKAIN3, SEPTIN1, COL15A1, BCOR, YJEFN3, DPYSL4, PDP1, PDGFRB, CARD19, SCTR, GTF2A1L, COL20A1, B3GAT1, MS4A5, IP6K3, GPR75, MRPL16, PDYN, BTNL8, B3GNT7, ZDHHC2, TRMT2B, TMEM97, LRATD2, EFR3B, SMPD3, MOB3A, PTGER4, TEX29, SLC25A38, AVPR2, PRKCH, CDKN2D, VIPR2, FPGT, ZNF598, PXDNL, TBX4, RFX1, INA, TAF7L, MPPED2, P4HTM, TRAF1, EMX1, DPF2, GABRG3, MCOLN3, IDH3A, EGFL8, VASN, CASTOR2, MSI1, ASB10, DHX58, INPP5A, FAM3C, CDH16, RGCC, SCIN, LACC1, CAPN12, IDI1, CALR, BNIP1, OR2G6, TERF2IP, H2AP, CSRNP1, SLC25A26, CILP, SNX1, RAB37, CDC42EP3, SLC25A19, CHAMP1, RNF125, KREMEN2, RHO, PNKD, SREBF2, STK39, HSD11B1, DDX3X, C19orf84, HR, FAM110B, MYRF, TERF2, OPTN, ACTR1A, PANK2, TMEM214, C1orf74, SLA2, LTBP4, MRGPRF, ESRP1, CALCOCO2, HTR3A, DPYSL5, PRR11, AFAP1L1, NXN, ALAS2, C1orf174, VWA5A, FHL5, GNB1L, LDLRAD3, STPG3, GPR171, RHOJ, ETV1, YWHAQ, NABP1, SLC7A1, CXCR5, TPCN2, COPB1, KLHL27, SFI1, TPO, TMEM220, SRPX2, MICAL1, ZNF423, HTRA1, PHETA1, SLITRK6, POFUT1, CD79A, PFN4, RAB27B, STRADA, IL17A, BAG4, GALNT12, TBC1D25, RNF151, SPPL3, SLC26A4, LRP3, CHST3, STK35, CAPRIN2, IFI35, FBXL16, CCDC25, UNC119, APLNR, LHFPL5, GPR85, KCNJ9, SCX, SLC38A11, OR6T1, KLHDC8A, SERPINE2, PHYKPL, ETS1, SPTBN5, TNFAIP6, SMUG1, DOK4, FICD, PDGFD, ST6GAL1, ARL4C, NME6, PMEPA1, IL17B, C16orf90, RHOT2, CCDC166, CACFD1, NR4A2

Column: MEN-22-740-s002.xlsx-male_liver-CD_molecule
Caption: liver and skeletal muscle than in the kidney and cerebrum (Figure 3c and Appendix **S2**)  Appendix S2  Click here for additional data file
Genes (5): CD79A, CXCR5, CD248, PRNP, CXCR6

Column: MEN-22-740-s002.xlsx-male_skeletalmucle-gene
Caption: liver and skeletal muscle than in the kidney and cerebrum (Figure 3c and Appendix **S2**)  Appendix S2  Click here for additional data file
Genes (272): THSD1, TLCD3B, TMEFF1, ANP32A, COL21A1, SELENOM, AKAP19, KLHL29, SYDE2, MAP1A, TIMP4, CDHR3, CACNG1, PLEKHN1, HOXC10, PRKAR1B, DCAKD, PGC, PRELID3A, FKBP1B, ART3, CFL1, TPH2, PLCL2, FUT1, PFKM, FAM171A1, GPD1, SGPL1, ASIC4, SLC38A4, PHYHIP, AGBL5, SMYD2, ABCC4, RGS14, RMDN3, DCST1, ABCC9, PDLIM7, SERPINE1, C18orf63, ZNF786, PIANP, IMPG1, CMTR2, MTHFD2L, OR1N1, PANX3, FBP2, KCNIP4, LMOD2, MAOA, OPN4, NTRK3, SH3BP5, TMEM138, SLC22A23, LDHA, ASNS, STK11, REEP5, ERG28, DSTYK, CNMD, SPATA24, GPX8, ASB12, ARG2, GRB10, NMRK2, SLC25A35, ATP2A2, AGPAT5, SLC7A2, SAXO2, POC1A, LACTBL1, SLC39A1, TRIM62, SLC24A5, ZFTRAF1, POLR2F, AVEN, GSTM3, DUSP29, SERINC2, CHRNB1, PFKFB1, PKM, HNF4G, OTOGL, RFESD, HYAL3, GALNTL6, GPD2, MEGF8, CCDC47, FAM78A, CCDC74B, SLC41A3, RPS6KA3, WDR93, CDKN2C, IL17B, SERPINA3, AMPD1, SH3RF2, PLK5, CES1, RNF157, CYBA, ALAD, ATP8A1, KCNU1, CKB, FUT2, SHB, SLC2A5, MDGA1, TCHP, ATP6V1B1, PLPP7, FAM50A, PDGFC, PIM1, ZHX3, CELSR3, MINDY1, TSHB, DNTTIP2, APBB1, HINT3, MEFV, PAQR4, AMPD2, ALS2CL, AATF, SMARCA1, MOB3C, C2orf80, MSTN, MYO18A, MYOZ3, ESM1, P3H4, OR2W1, DDIT4L, CACNG6, TMEM143, DIPK1A, ANKRD9, LMBRD2, HPGD, STC2, OPRM1, SOCS1, CHIA, C1QTNF7, C12orf57, PTPRO, PHKB, GNG13, RNF212B, PHKA1, STRADB, CASQ1, B4GALT6, CYB561, CYP4X1, ARMH4, MYCN, DUSP3, ADPRHL1, RNF139, C1QTNF6, GPI, SLC37A4, RAB9B, SHISA4, LPAR3, BPIFC, NKAIN4, STBD1, CLDN25, SEMA6B, MCHR1, MANEA, LTF, PHKG1, LRRFIP1, DOK5, PPP1R3C, MST1R, TMEM40, C7, CFAP410, POPDC3, MYBPC2, CDHR5, STEEP1, DNAH3, AIFM3, ZNRF1, KIF24, SACS, ARMC3, SOCS2, KIF21A, HJV, HR, RGS22, RHBDD2, PACS1, HGH1, FLOT2, CAD, PROK1, BPGM, GAREM2, ANGPT4, GALK2, CTNNA2, EEF1AKMT4, NSMF, SNRPA, MYOC, RAP1A, ENOX1, SCARF1, HGD, SAR1B, AKAP7, GAS6, PGBD5, CTNNAL1, KCNAB3, RPGR, HOXC11, DAO, SLC16A3, PGLYRP1, SCUBE2, GPT2, OSBPL10, ADAMTSL4, CNTRL, PGK2, ENAH, ABCC8, TIGAR, KCNA10, MYLK2, CACNB3, SCG5, TLE2, TRMT10B, SLC12A6, IL36R, ODAD1, NUTM1, PTP4A1, PRKAG3, CRB1, RANBP3L, WDR76, NPRL2, HPF1, KCMF1, SETD3, OR2AE1, PPP1R3A

Column: MEN-22-740-s002.xlsx-male_kidney-gene
Caption: liver and skeletal muscle than in the kidney and cerebrum (Figure 3c and Appendix **S2**)  Appendix S2  Click here for additional data file
Genes (33): ISG15, PDE6B, WNT6, SRPX2, LTF, SFTPB, SLC27A5, GAST, SYNGR3, FST, ST6GALNAC1, SAMD4A, LST1, ZNF512B, ORM1, EXTL1, NIT2, CYP4A11, DEFB128, SLC38A3, UBALD1, UPK1A, DUSP26, TMEM45B, RDH8, BSPRY, OLFM2, GRB7, C1orf146, KDF1, GCM1, SCNN1G, ASIC1

Column: MEN-22-740-s002.xlsx-male_cerebrum-gene
Caption: liver and skeletal muscle than in the kidney and cerebrum (Figure 3c and Appendix **S2**)  Appendix S2  Click here for additional data file
Genes (35): LRRN4, PGLYRP2, WFDC1, HGSNAT, ALAS2, EPSTI1, CRYM, KCNQ4, SLC5A9, FEZF1, NCR1, CCDC185, SPX, NECTIN3, ECH1, RNASE4, OAS1, LAT, CYP2B6, MN1, MYL1, SLIT2, SHISA3, C9, PKLR, SH2D2A, GLIPR2, NPY2R, CNR1, OBSL1, NR2E3, NT5DC2, DRD5, LENG9, STYK1

Column: MEN-22-740-s002.xlsx-male_testis-gene
Caption: liver and skeletal muscle than in the kidney and cerebrum (Figure 3c and Appendix **S2**)  Appendix S2  Click here for additional data file
Genes (33): DUOXA2, C11orf91, UPK2, PTX3, WLS, LSP1, MARK1, LHX1, MMP2, ARX, NPTX1, GYG2, LRRTM4, MPZL2, SCARA5, DGKQ, KIF27, PCDH7, RIPK4, PCSK2, TMPRSS4, PCOLCE2, PCYT1B, PTPRCAP, C1QC, LAPTM5, GFRA3, GJC1, HEPACAM, LRRC43, OCM2, SLC7A10, FHDC1

Column: MEN-22-740-s002.xlsx-female_liver-gene
Caption: liver and skeletal muscle than in the kidney and cerebrum (Figure 3c and Appendix **S2**)  Appendix S2  Click here for additional data file
Genes (235): SPATS2L, ATF5, BAZ1A, PRX, FBLN2, DYNC1LI2, ADAD2, SUPT20H, BTBD2, EPB42, PRP4K, RAB11FIP2, ZNF652, LXN, RELB, ZNF512B, CCNP, TOPORS, PLXDC1, GJB6, STX17, STEAP3, CTSO, KRT9, MDFIC2, BEND7, PAGR1, DDX52, CCDC102A, TMEFF1, EXO5, APLNR, RBBP6, AFTPH, GOT1, IGF1, AFP, PAFAH1B3, AP3B1, YOD1, SLC22A2, KMT2D, PPP1R15A, H2BC1, HSPH1, ARL13B, DNAAF5, VPS72, MBOAT1, NRG1, PAPPA2, PSMA8, ANKFN1, OR9G4, PPDPF, CD9, ABHD11, ACY1, GNE, BPIFA1, UBAC2, CPQ, ATXN1, ALDH3B1, ZNF296, CIMAP1B, LIPH, OMD, CENPH, DKK3, ACMSD, CFD, CBX1, CDKAL1, NOP56, KCNU1, SLMAP, GFRA1, GPR3, MMP28, ZNFX1, SLC39A6, ELL2, ATOH7, KIF5B, AGPAT1, LARP4, NAB1, TCAP, TMEM128, PCMTD1, VEZF1, PALMD, RRAS, GRAMD1C, CPAP, TIMM8A, L3MBTL1, MOV10, FSD1L, ISG15, BLOC1S3, PAK5, FNIP2, PPIL1, ALB, CACHD1, TTLL8, GARIN5B, CEP295, IGFBP1, JUN, GALNT9, NEURL3, TNNI3K, IRF6, ASPA, RAVER1, HHLA2, EPHA8, FAF2, SLK, MYO10, LYPD3, VWA7, FSAF1, TUT7, TMEM144, AP4M1, XRN1, NODAL, CFAP263, POLR1G, CXorf51B, MAP3K11, SPEN, P2RY1, EMP2, TRIM46, TDG, WASL, SUCO, PARD3B, PDCD7, KANTR, CIZ1, COL20A1, TOP1, CHST8, CBLB, ZC2HC1C, TDP2, ANO3, PMVK, DHX58, HPF1, SCIN, CFAP99, EIF4EBP3, DHX36, PROCR, JUND, TTC9B, LARGE2, TK1, DOCK3, CDO1, HHAT, TRIM67, MESD, SORD, TBC1D9, CLRN3, KLF15, ZDHHC3, ASCL1, ISG20, FGD6, LIMD1, TNNT2, MYO9B, MMP8, TEKT2, SPR, ATF7IP, ZNF575, NOD1, TP53I3, SPATA24, CFAP161, BAG3, PLEKHA4, ZNF598, TCIRG1, REXO4, NME9, PXN, CDC42EP5, HPDL, NFKB2, DCP2, TAF1D, CDH16, UBA7, SS18L2, PRR11, CMPK2, PCBP3, COL24A1, CPT1C, DNAAF1, PDZD8, OASL, ABCA5, TNNT3, BGLAP, IFIT1, CSNK2B, RAB32, SLC22A13, VAMP4, CFDP1, NFIB, DDX21, RSRC2, ATXN2, ADRB3, IFI27L2, PLCG1, GATAD2B, ANAPC4, AP1G2, RBPJ, SMC6, ATF3

Column: MEN-22-740-s002.xlsx-female_skeletalmuscle-gene
Caption: liver and skeletal muscle than in the kidney and cerebrum (Figure 3c and Appendix **S2**)  Appendix S2  Click here for additional data file
Genes (115): DUSP9, NWD1, TAL1, SPAG5, LMOD2, CAMK1D, NICOL1, TMEM8B, BRDT, KLHL14, SLC6A4, ABCA2, HOXD11, FABP3, MYBL2, ZG16, BSN, C3, ISG15, RIMS3, ZFP36, ITIH4, CTNNA2, MAGI2, DNAJC5B, ADAM22, CABLES1, ISL2, LGI2, DSE, ACAA2, TP73, ZBTB47, SLC35F1, RAD54B, PTCHD1, ERMN, ERICH2, KLHL42, SHROOM2, PALMD, DSCAM, NOX4, TNFAIP2, ZNRF4, ERAP1, BCL2, MAGI1, ANKFN1, KCNQ1, PCP4L1, SHISA9, TNR, CFAP57, DNAH1, CD24, IL13RA2, TRPM6, NANOS1, SELL, KCNQ5, CDH6, MTHFSD, KLF11, INHBA, HCRT, TPK1, C1QTNF6, KCNS3, CATSPER4, MROH6, DDOST, GPR37L1, PPDPFL, SPEF2, ZC4H2, COL20A1, DDX25, FOXP2, EMID1, SLC26A5, PRX, SAG, CDH9, UST, CLSTN2, CPSF6, PAWR, RASGRP3, LRRC15, SLC14A2, S1PR5, RHBDL2, DRC9, POU2AF3, FOS, IRF1, GNB5, IL23A, ASPA, IGLL5, ALDH2, ALAS1, STAB2, CHRNA5, NGEF, SLC4A8, MYOZ3, CYBB, TERT, KRT20, METRNL, LMX1B, CPLX4, DOK2

Column: MEN-22-740-s002.xlsx-female_kidney-gene
Caption: liver and skeletal muscle than in the kidney and cerebrum (Figure 3c and Appendix **S2**)  Appendix S2  Click here for additional data file
Genes (12): CRKL, S100P, STEAP2, TXNDC15, ZNF512B, HOXC9, STEAP3, CREB3L4, GALNT10, PMVK, TMEM119, PXN

Column: MEN-22-740-s002.xlsx-female_cerebrum-gene
Caption: liver and skeletal muscle than in the kidney and cerebrum (Figure 3c and Appendix **S2**)  Appendix S2  Click here for additional data file
Genes (36): CRABP1, APOD, LAYN, MARCKSL1, ALDH1A2, FA2H, CCR9, MTHFSD, TCF19, UCMA, AIPL1, ZBTB20, GATA3, FAIM2, CDC42EP5, SPATA16, ANKRD63, ACD, OR4D6, FABP1, NTRK1, FANCD2OS, GM2A, EPS8L2, GABRA6, CIP2A, TMOD4, SHOX2, HRG, HS3ST2, TDP2, FN1, ST8SIA6, IGF2BP3, MMP28, EDN2

Column: MEN-22-740-s002.xlsx-female_ovary-gene
Caption: liver and skeletal muscle than in the kidney and cerebrum (Figure 3c and Appendix **S2**)  Appendix S2  Click here for additional data file
Genes (266): CFAP58, WASL, ABCC11, FAF2, SMCO1, ACY3, TPSG1, DYNC2I2, IL17A, EMILIN3, CCR8, GRM6, KTN1, SMIM12, HOPX, PPM1J, PPP1R11, RUSC2, HIPK2, CEP83, PKDREJ, SPEF2, PPP1R36, PDGFRL, SPSB1, HSD17B1, BANK1, ZNF474, RASGRF2, CEP290, NOXRED1, CCDC112, TNNT3, IHH, PKLR, EPHA5, PRKAB1, TES, APOBEC2, OPTC, SLC30A3, SYNPO2L, TECR, RNF126, TTLL8, ARK2C, RPS23, RPGR, RERE, CADM1, NIM1K, P2RX7, DRC2, LRP3, BSCL2, MYBPC1, TCAP, FAM181B, FKBP9, CCR2, TEX52, CCDC191, GFY, LRRCC1, DNAAF11, PRSS33, WDR87, CLCNKA, C6orf163, ZFAND4, FBXO36, PROK1, PRP4K, CFAP251, KANTR, DNAAF3, TMEM131, S100B, WBP1, MALL, BBX, ODAD4, GIMAP7, CADM2, HCN1, SAXO1, SERPINB4, GABRR3, C2orf76, FNDC1, RNF32, G2E3, LGALS3, ZDHHC1, CPNE6, FOXH1, SELP, PPEF1, IFT74, COL11A2, RBM38, VEZF1, CAMK2B, CD79A, NR4A1, C6orf132, DPT, PRRX2, GP6, PDZD8, ADORA1, MTHFSD, ANKRD1, CFAP44, PMCH, ZNF385D, DUSP2, CTSC, CIMIP1, SYNE1, DSCAML1, AGBL2, LRRC34, SPINK5, PCED1A, SCTR, NPPC, NR1H4, RSPH10B2, COL20A1, LY6G6F, ZNF385C, ATXN2, CCDC30, CCDC148, RNF224, GPX7, SFRP5, CDK20, C8A, MOV10, CHRD, FLT3, CYP19A1, TCHP, SLAMF8, GPR18, PLN, HNF1B, MNS1, FAM110D, USP35, LRP8, HSPG2, RAB33A, FXYD5, ZNF683, AGBL5, SPP2, TSNAXIP1, TP73, CYP4B1, MKX, SLC6A16, ARPC1B, KLKB1, DNALI1, EPN3, KIF6, IFT54, TTLL4, EEPD1, OR2T3, C11orf16, SRCIN1, CDKN1A, RC3H1, ZC3H10, DNAI1, SPAG17, QRFPR, UCP2, PLEKHH1, GCM2, GAL3ST3, LMO7, RPS9, CCNK, TSPAN33, SLC34A3, B4GALNT4, XRRA1, APOBEC4, HYDIN, BUD13, VTCN1, SYT8, CFAP69, OLFM1, FAM89A, MAK, OVGP1, BBOF1, SIK3, HOXC4, APOB, B2M, FAAH, WDR19, COL3A1, CFAP126, IQUB, AADAC, CITED1, BCL2L1, ESRP2, DNAH1, COX6A2, DZANK1, NFIC, RHO, CFAP206, NLGN3, TNMD, TPH2, BICDL2, CFAP65, HAO1, OPN4, POU5F1, POLR2A, LYVE1, LRRIQ1, CRIP3, ASIC2, TAS2R39, HAAO, SAMD15, ST6GAL1, TTLL5, GPR55, CC2D2A, SASH3, SLC25A35, LGALS1, GPR37L1, PDE1B, SLC9A5, CNOT4, SLC14A1, S100A16, AHI1, CRISP1, SLC45A3, PRSS22, GPRIN1, HTR7, CCDC40, FAM222B, SANBR, UNCX, CCR7, IGSF11, SLAIN1, TMEM198, PPP6C

Column: MEN-22-740-s002.xlsx-female_ovary-CD_molecule
Caption: liver and skeletal muscle than in the kidney and cerebrum (Figure 3c and Appendix **S2**)  Appendix S2  Click here for additional data file
Genes (6): CCR8, CCR7, FLT3, CCR2, SELP, CD79A
